Paper: PMC12395819
Gene lists read by software from the paper's tables and supplementary files (Rummagene). Names were converted to human gene symbols, whatever the organism studied; row order is not kept.

Column: 12951_2025_3641_MOESM2_ESM.docx-0-Gene
Genes (6): ITGA4 ITGA5 ITGA2 SPP1 ITGA3 ITGA1
